Paper: PMC2715254
Gene lists read by software from the paper's tables and supplementary files (Rummagene). Names were converted to human gene symbols, whatever the organism studied; row order is not kept.

Column: gkp423.nxml--Unnamed_2
Caption: for the NFY and MADS-box protein family-binding sites are given in Tables 4 and **5**  MADS-box family-binding site partnersTFNR1I2HMX3NFY (*)ATF6 (*)IKZF1MAZXBP1PITX2CEBP (*)TERF2IPNKX2ESR1PCBP2ZNF569NFE2
Genes (7): AR, E2F1, TOPORS, NFE2, MAZ, HMX3, TF

Column: gkp423.nxml--Unnamed_6
Genes (12): XBP1, NFE2, PITX2, PCBP2, TERF2IP, IKZF1, ZNF569, MAZ, TF, HMX3, NR1I2, ESR1
